Paper: PMC12055628
Gene lists read by software from the paper's tables and supplementary files (Rummagene). Names were converted to human gene symbols, whatever the organism studied; row order is not kept.

Column: 12033_2024_Article_1215.nxml-Table_1-Signature
Genes (9): ANKRD22 BATF2 CLEC5A CXCL11 GIMAP7 STAT1 TAP1 TMIGD3 VSIG4
